Paper: PMC5351932
Source: Rummagene, which extracts columns of genes from supplementary tables. Genes are given as human symbols even where the study used another organism, and not in the table's order.

Column: ddw373.nxml--Illumina_gene_annotation
Caption: some brain regions. The 15 PRS-associated DMPs passing our stringent significance threshold listed in **Table 4**  Top-ranked differentially methylated positions (DMPs) associated with schizophrenia polygenic score (PRS). Shown are DMPs associated with the schizophrenia PRS at a highly stringent significance threshold (P < 1.66E-07) derived using permutations to estimate the nominal P-value for 5% family-wise error. Top-ranked PRS-associated DMPs for each of the four brain regions profiled are presented in Supplementary Materials, Tables S12–S15. The methylation difference is measured per PRS unit. Illumina and Genomic Regions Enrichment of Annotation Tool (GREAT) (38) annotation is listed for each DMP. LNDBB = London Neurodegenerative Disorders Brain Bank; DBCBB = Douglas-Bell Canada Brain Bank–AKAP13RGMAZNF618SUNC1FIGNKDM2BBFSP2TAOK2SGSM2MAP3K9ITGA11
Genes (11): AKAP13, BFSP2, FIGN, ITGA11, KDM2B, MAP3K9, RGMA, SGSM2, SUN3, TAOK2, ZNF618
